Paper: PMC4043610
Source: Rummagene, which extracts columns of genes from supplementary tables. Genes are given as human symbols even where the study used another organism, and not in the table's order.

Column: mv-v20-770.pdf-3-Unnamed_2
Genes (6): IMPDH1, PRPF31, RHO, RP1, RP2, SNRNP200
